Paper: PMC10879619 (part 1 of 2)
Gene lists read by software from the paper's tables and supplementary files (Rummagene). Names were converted to human gene symbols, whatever the organism studied; row order is not kept.

Column: Table_1.xlsx-Table_S7-Table_S7_DEGs_identified_at_day_7_post-influenza_vaccination_compared_with_baseline
Genes (759): A4GALT, AARS1, ABCB6, ABCB9, ABCF2, ACADM, ACBD3, ACOT13, ACP5, ACTL6A, ACVR1B, ADAM22, ADAM30, ADAP2, ADGRB3, AGL, AGMAT, AHSA1, AHSP, AIFM1, AIM2, AKAP12, AKAP8L, AKR1B1, ALAS2, ALDH5A1, ALG3, ALG6, ALG8, ANAPC5, ANKRD28, ANKZF1, ANO3, APOB, APOBEC3B, APOH, APTX, AQP3, ARCN1, ARF4, ARHGEF5, ARL6IP4, ARPC5L, ASCC1, ASNS, ASPM, ATG12, ATG4A, ATIC, ATOX1, ATP5MC1, ATP5PF, ATP6V1C1, ATXN2, AURKA, AURKB, AVIL, B3GAT3, B4GALT1, B4GALT3, B4GALT4, B9D1, BARD1, BCAP31, BCAR3, BCAS4, BET1, BHLHE41, BIK, BIRC2, BIRC5, BLCAP, BLM, BLNK, BMP8A, BMPR1B, BMS1, BNIP3, BRD8, BUB1, BUB1B, BUD23, BZW2, C1QBP, CA1, CALR, CALU, CAMK1G, CARHSP1, CASP2, CASP3, CAV1, CBY1, CCDC90B, CCL2, CCNA2, CCNB1, CCNB2, CCR1, CCT3, CCT6A, CCT7, CCT8, CD180, CD19, CD207, CD27, CD2BP2, CD38, CD53, CD72, CD79A, CD79B, CDC20, CDC34, CDK13, CDK2, CDK4, CDKL5, CDKN3, CEACAM21, CENPE, CENPN, CEP55, CEP97, CEPT1, CERS2, CH25H, CHCHD7, CHEK2, CHERP, CHI3L2, CHPF, CIAO2B, CIDEB, CISD1, CKAP4, CKS2, CLCC1, CLEC2D, CLEC7A, CLK3, CLPP, CLUH, CNPY2, COBLL1, COCH, COG4, COL1A2, COMMD3, COPB1, COPB2, COPG1, COPS3, COPZ1, COQ9, COX5A, CPQ, CPVL, CREB3L2, CRELD2, CRIPT, CSE1L, CSHL1, CSPG5, CTNNAL1, CTSL, CUL4A, CUTA, CXCL9, CXCR3, CYB5R1, DAD1, DARS1, DAXX, DAZAP1, DCAF6, DCAKD, DCPS, DCTN2, DCUN1D4, DDB1, DDOST, DDX23, DENND1B, DENND2D, DENND5B, DERL1, DET1, DEXI, DIMT1, DIPK1A, DLAT, DLGAP5, DNAJA2, DNAJA3, DNAJB2, DNAJB9, DNAJC7, DNASE1L1, DNASE2, DPH2, DPM3, DUS2, DYNLL1, DYRK4, E2F2, E2F5, EBAG9, EBI3, EDEM1, EDEM2, EDEM3, EDF1, EGR2, EGR3, EI24, EIF2B4, EIF2S1, EIF3I, EIF4A3, EIF4G2, ELL2, ENTR1, EPB42, EPRS1, ESR1, ETFB, EXD2, EXOC7, EXOSC4, FADS3, FAM131B, FANCE, FARS2, FASTKD4, FBP1, FBXL5, FBXW7, FECH, FEN1, FGD6, FKBP11, FKBP14, FKBP2, FKBP5, FLAD1, FUZ, FXR2, FXYD6, GABARAPL2, GABRD, GANAB, GART, GAS6, GDPD3, GFOD2, GFUS, GGH, GINS2, GLDC, GLE1, GLRX5, GLYR1, GMPR, GNG7, GNL2, GNPAT, GOLGA2, GOLPH3L, GORASP2, GOT2, GPLD1, GPRC5D, GPX7, GRWD1, GSPT1, GTF2A1, GTF2A2, GTF2E2, GTF2H1, GTF2H4, GYPC, GYPE, H1-2, H1-5, H2AZ1, H2BC12, H2BC21, H2BC5, H3C1, H3C3, H4C1, H4C13, HAX1, HBQ1, HDAC2, HDGF, HEMK2, HIBCH, HIF1AN, HINFP, HMMR, HNRNPAB, HSD17B10, HSP90B1, HSPA5, HSPD1, HTRA2, HYOU1, IARS1, IDH2, IDH3A, IFIT2, IFNAR1, IFT27, IGF1, IGLL1, IL1B, IL21, IL4R, ING4, INPP5B, IQCB1, IRAK1, IRF1, IRF4, ISCU, ISG20, ISG20L2, ITGAE, ITGB1, ITGB7, ITM2C, ITPA, JCHAIN, JUN, KAT8, KCNB1, KCTD5, KDELR1, KDELR2, KDM1A, KHDC4, KIF11, KIF14, KIF4A, KLF1, KLF11, KLF8, KLHL5, KNL1, KNTC1, LAMC1, LARP4, LARS1, LAX1, LDHA, LDLRAP1, LGMN, LILRA1, LILRB2, LIME1, LMAN1, LMAN2L, LRRC42, LSM1, LSM2, LSM7, LYN, MAFB, MAGED1, MAGEH1, MAN1A1, MAN1A2, MANEA, MANF, MAT2A, MCAT, MCC, MCM6, MCUR1, MDH2, MED22, MELK, METTL13, MKI67, MKKS, MLEC, MMP10, MMUT, MON2, MORC2, MOXD1, MPC2, MPDU1, MRPL11, MRPL12, MRPL18, MRPL24, MRPL41, MRPL46, MRPL52, MRPS11, MRPS16, MRPS18A, MRPS18B, MRPS2, MRPS31, MRPS33, MRPS7, MSL3, MTAP, MTMR4, MYBL2, MYL4, MYL6B, MYO1D, NAAA, NAP1L4, NASP, NCAPH, NCBP1, NCOA3, NDRG4, NDUFA7, NDUFA8, NDUFAB1, NDUFB11, NDUFB6, NDUFV2, NELFB, NFE2L1, NFX1, NGLY1, NMU, NOC3L, NOP14, NOSIP, NOX5, NPFFR1, NPRL2, NRBP1, NSFL1C, NT5DC2, NTHL1, NUCB2, NUDT9, NUP42, NUP43, NUSAP1, NVL, OIP5, ORC6, OSBP2, OSBPL10, P4HB, PAAF1, PAICS, PARM1, PARP1, PBK, PCLAF, PCNA, PCNX1, PDIA4, PDIA6, PDLIM1, PEBP1, PEF1, PERP, PGM3, PGRMC2, PHB1, PHF10, PHF14, PHGDH, PIGV, PIH1D1, PILRA, PIP5K1B, PLAAT2, PLCG2, PLEK, PLEKHG6, PLPP3, PMVK, PNOC, POFUT1, POGLUT2, POLR2H, POLR3D, POLR3K, POMT1, POU2AF1, PPIB, PPP1R7, PPP4R3A, PPP4R3B, PPP6R3, PQBP1, PRDM1, PRDX1, PRDX2, PRDX4, PREB, PRIM1, PRKACG, PRKAG1, PRKAG2, PRKD2, PRM2, PRMT1, PRMT5, PROC, PRPF19, PRUNE1, PSAT1, PSMA5, PSMB2, PSMB6, PSMC3, PSMD8, PTBP1, PTGER3, PTGFR, PTGS2, PTTG1, PUS1, PYY, QPCTL, RAB30, RABAC1, RACGAP1, RAD17, RALGPS2, RANBP10, RAP1GDS1, RASAL1, RASGRP2, RASGRP3, RBM38, RBM6, RDH11, RER1, REXO2, RFXANK, RGS14, RGS16, RIPK4, RMI1, RPL8, RPN2, RPP40, RPRD1A, RPS6KA1, RRBP1, RRM1, RRM2, RXYLT1, S100A5, S100PBP, S1PR4, SAC3D1, SAE1, SAMM50, SCAMP3, SCAMP5, SCFD1, SDC1, SDF2L1, SEC23B, SEC24C, SEC61A1, SEC61B, SEC61G, SEL1L3, SELENBP1, SERPINA1, SERPIND1, SERPINE2, SF3B5, SHC1, SHCBP1, SHMT2, SIGLEC6, SIL1, SIRPG, SLAMF1, SLC10A2, SLC15A2, SLC1A4, SLC25A11, SLC25A23, SLC25A37, SLC25A38, SLC25A4, SLC26A1, SLC2A5, SLC2A9, SLC30A5, SLC31A2, SLC35A2, SLC35A5, SLC35B1, SLC35F2, SLC39A7, SLC44A1, SLC4A1, SLC7A1, SLCO5A1, SLTM, SMARCB1, SMARCD2, SMC4, SMPDL3A, SNAPC4, SNCA, SND1, SOX17, SP140, SPAG16, SPATS2, SPCS1, SPCS3, SPIB, SPOP, SRP54, SRPRA, SRPRB, SS18, SSPN, SSR1, SSR3, SSR4, ST6GAL1, ST6GALNAC4, STAMBP, STARD5, STIP1, STK38, STMN1, STOML2, STT3A, STX11, SUZ12, SYNGR3, TAF12, TARBP2, TARS1, TBC1D4, TBPL1, TCEAL9, TDP1, TENT5C, TERF2, TEX10, TFDP1, THYN1, TIAL1, TK1, TLR2, TMC6, TMED2, TMED3, TMED9, TMEM106C, TMEM147, TMEM156, TMEM208, TMEM39B, TMT1A, TMX2, TNFRSF11A, TNFRSF13B, TNFRSF17, TNK1, TNNI3, TNS1, TOP2A, TOR1A, TOR3A, TPD52, TPPP3, TPRA1, TPST2, TPX2, TRAF3IP3, TRAK2, TRAM2, TRAPPC2L, TRAPPC3, TRAPPC6A, TRIB2, TRIM27, TRIM68, TRIP11, TRIP13, TSHR, TSLIG3A, TSPAN31, TSPAN5, TTC1, TTC13, TTC19, TUBA4A, TUBB3, TUBB4B, TUBG1, TXLNA, TXNL4B, TYMS, U2AF2, UAP1, UBE2C, UBE2D2, UBE2G1, UBE2H, UBE2J1, UBE2Z, UBE3A, UBP1, UBR5, UCHL1, UFC1, UNC45A, UPF2, UPF3B, UQCR10, UROD, USO1, UTP14A, VKORC1, VPS53, VPS72, WASHC3, WDR12, WDR4, WDR45, WDR46, WFS1, WIPI1, WNK1, XRCC2, YARS1, YIF1A, YIPF1, YIPF4, YIPF6, ZBTB32, ZNF134, ZNF140, ZNF223, ZNF232, ZNF322, ZNF692, ZNHIT1, ZSWIM8, ZWINT

Column: Table_1.xlsx-Table_S10-Table_S10_DEGs_identified_between_high_and_low_responders_at_day_7_post-influenza_vaccination
Genes (191): AARS1, ABCB9, ADA, ADSL, ALDH1A1, AMPD1, APOBEC3B, AQP3, ARRB2, ASPM, ATP5MC1, ATP7B, AURKA, AURKB, B4GALT3, BHLHE41, BIRC5, BUB1, BUB1B, CALR, CAMK1G, CASP3, CAV1, CCNA2, CCNB2, CCT3, CCT7, CD27, CD38, CD79A, CDC20, CDC45, CDK12, CENPA, CENPU, CEP55, CEP97, CNPY2, COBLL1, COG2, CRELD2, CYCS, DCPS, DCTPP1, DDB1, DDOST, DENND5B, DERL1, DIPK1A, DLGAP5, EDEM1, EDF1, EIF3B, ELL2, FAM50B, FANCE, FANCG, FBXL5, FKBP11, FKBP2, GGH, GINS2, GINS3, GLDC, GMNN, GNG7, GORASP2, GOT2, GPM6B, GPR25, GPRC5D, HACD3, HARS1, HAX1, HEBP2, HIBCH, HNRNPAB, HSP90B1, HSPA4, HSPA5, HSPD1, HYOU1, IDH2, IFNAR1, IFT57, IGF1, IGLL1, IPO5, IRF4, ISG20, ITM2B, ITM2C, JCHAIN, KDELR2, KIF2C, LAX1, LGALS8, LGMN, LMAN1, LOXL2, MAGED1, MANEA, MANF, MELK, MKI67, MLEC, MOXD1, MYBL2, MYO1D, NCOA3, NPAS3, NT5DC2, NUSAP1, OSBPL10, P4HB, PARM1, PARP1, PCLAF, PDGFC, PDIA4, PDIA6, PHGDH, PIM2, PLAAT2, PLCG2, PNOC, POU2AF1, PRDX4, PREB, PRMT1, PSAT1, PTBP3, PTTG1, RAB27B, RAP1GDS1, RASGRP3, REXO2, RNF146, RRBP1, SDC1, SDCBP, SDF2L1, SEC61A1, SEC61B, SEC61G, SEL1L3, SH3BGRL, SHCBP1, SHMT2, SIX5, SLC1A4, SLC25A4, SLC35B1, SLC35F2, SLC44A1, SLC7A1, SMPDL3B, SND1, SOX15, SPATS2, SPCS1, SPCS3, SRPRA, SRPRB, SSPN, SSR4, STIL, STOML2, STT3A, SUB1, TK1, TMED3, TMED9, TMEM214, TNFRSF13B, TNFRSF17, TOP2A, TPD52, TRAM2, TRIP13, TSLIG3A, TUBG1, TYMS, UAP1, UBE2C, UBE2G1, UBE2J1, WFS1, ZEB2, ZNF215, ZWINT

Column: Table_1.xlsx-Table_S12-Table_S12_DFCsday_1_3_identified_between_high_and_low_responders
Genes (208): ACAA1, ACACB, ACTL6A, ACYP1, ADK, ADSL, AGMAT, AKR7A2, ALG6, ANGEL2, ANKMY2, ANKRD55, ASB1, ASTE1, ATP2C1, ATP5ME, ATP5MG, ATP5PO, BBS4, BCAS2, BCS1L, BICDL1, BOLA1, CAPRIN2, CBR3, CBX8, CBY1, CD160, CD226, CD320, CD3D, CD52, CDC37, CDKAL1, CEP83, CERK, CILP, CNOT6, COMMD3, COX6C, COX7C, CPSF4, CRHR2, CTLA4, DAD1, DECR2, DEXI, DFFB, DNAJC24, DPH5, DYRK4, EEF1E1, EFEMP2, EIF3E, ELP4, ELSPBP1, ENO2, ENPP4, ERCC3, ESR2, EXOSC1, EXOSC7, FADD, FANCG, FAU, FGGY, GAMT, GPN2, GPR19, GPR68, GTF2F2, GTPBP8, HDDC2, HEMK2, HINFP, HMGN4, HSPBAP1, IFT122, JAKMIP2, KLHDC3, KLHL12, KLHL22, KLHL9, LDHB, LGALS1, LPP, LSM7, MACF1, MAP3K12, MAP6D1, MAZ, MED9, MEGF8, METTL5, MLLT11, MORC2, MPHOSPH9, MPPE1, MRFAP1L1, MRPL58, NDUFA1, NECAB2, NEMP1, NIPSNAP1, NOX4, NSA2, NSMAF, OSBPL10, OXSM, PBXIP1, PDCD6IP, PECR, PFDN5, PIGG, PIGP, PNMA1, POLA1, POLR2C, POLR2F, POLR3B, POLR3F, POP5, PPIE, PRMT7, PRR7, PTDSS2, PTPN22, RAB11FIP5, RAB33A, RABL3, RARS2, RASA3, RASSF1, RFX7, RNF170, RNF7, RPA3, RPL10A, RPL11, RPL12, RPL19, RPL27, RPL27A, RPL32, RPL35A, RPL36AL, RPL6, RPS14, RPS15, RPS16, RPS23, RPS24, RPS25, RPS27L, RPS3, RPS4X, RPS5, RPS9, RPUSD2, RWDD1, RWDD2A, RXRB, S1PR4, SACS, SEC11A, SEMA4F, SH3PXD2A, SIVA1, SKP1, SLC25A15, SLC4A7, SLC7A9, SLC9D1, SLCO4C1, SNRPD2, STK39, STMN1, STX8, TBX21, TFG, TIMM44, TMEM126B, TMEM14A, TNFRSF13B, TNFRSF17, TRAF3IP3, TRAPPC6A, TTC13, TTI1, TUT4, TXN, UBE2G2, UCP3, UFC1, USH2A, WDR5B, YTHDC2, ZMYM1, ZMYM6, ZNF239, ZNF250, ZNF302, ZNF426, ZNF589, ZNF7, ZNHIT3, ZSCAN2, ZSCAN9

Column: Table_1.xlsx-Table_S15-Table_S15_DFCsday_7_identified_between_high_and_low_responders
Genes (79): ACTN1, ADA, APOBEC3B, CAV1, CD38, CD9, CDKN1B, COBLL1, COPA, CRELD2, DCPS, DDOST, DENND5B, DERL2, DPAGT1, EDEM1, ELL2, FDX1, FKBP11, GLDC, GOLGB1, GPR65, GPRC5D, GTF2IRD1, HSP90B1, HYOU1, IDH2, ITM2B, ITM2C, JCHAIN, KATNIP, KDELR2, LAMTOR2, LTBP1, MAGED1, MAN1A1, MANF, MAX, MGAT4B, MINDY1, MOXD1, NT5DC2, P4HB, PABPC3, PDIA4, PDIA6, PNOC, POU2AF1, PPBP, PRDX4, RABAC1, RAD23B, RPS6KA3, SATB1, SCNN1B, SDF2L1, SEC61A1, SEC61B, SEC61G, SEL1L3, SH3BGRL, SHCBP1, SLC35B1, SLC44A1, SMARCC2, SNAP23, SPATS2, SVIL, TMEM115, TMEM208, TNFRSF17, TRAM2, UBA5, UBE2J1, VCL, WASF1, XPNPEP1, YWHAH, ZNF185

Column: Table_1.xlsx-Table_S17-Table_S17_DEGs_identified_between_high_and_low_responders_defined_by_seroconversion_at_day_7_post-influenza_vaccination
Genes (2357): AAMP, ABAT, ABCA1, ABCA2, ABCA5, ABCB1, ABCC10, ABCC4, ABCC5, ABCD1, ABCE1, ABCF3, ABHD2, ABHD4, ABHD5, ABT1, ACAA1, ACACB, ACAD8, ACKR3, ACLY, ACO1, ACOT13, ACOT9, ACP1, ACP5, ACSL1, ACTA2, ACTL6A, ACTR10, ACTR1B, ACTR6, ACVR2A, ACYP1, ACYP2, ADA, ADAM19, ADAM9, ADAMDEC1, ADAMTS6, ADAMTSL4, ADAP1, ADAP2, ADAR, ADCK2, ADCY9, ADD1, ADD3, ADGRA3, ADGRD2, ADGRG1, ADGRG3, ADK, ADNP2, ADORA2B, ADRA1B, ADRA1D, ADRB3, ADSS2, AEN, AFF1, AFG3L2, AGA, AGFG1, AGL, AGMAT, AGPAT1, AGPAT4, AGTPBP1, AHCTF1, AHCY, AHNAK, AHR, AHSP, AIM2, AKAP11, AKAP3, AKAP8L, AKR1B1, AKR1C3, AKT2, AKTIP, ALAD, ALAS2, ALDH1A1, ALG13, ALG6, ALOX12B, ALOX5, ALOX5AP, AMD1, AMIGO2, AMMECR1, AMPD2, AMZ2, ANAPC10, ANAPC13, ANGEL2, ANGPT1, ANK1, ANKFY1, ANKMY2, ANKRA2, ANKRD28, ANKRD36, ANKRD46, ANKRD49, ANKRD55, ANKRD6, ANO10, ANP32B, ANPEP, ANTXR1, ANXA1, AP1G1, AP1S1, AP3M2, API5, APIP, APOBEC3C, APOBEC3F, APOBEC3G, APOL2, APOL6, APRT, APTX, AQP2, ARF4, ARGLU1, ARHGAP17, ARHGAP19, ARHGAP25, ARHGAP4, ARID1A, ARID3B, ARID5B, ARIH2, ARL2BP, ARL3, ARL4C, ARL6IP1, ARMC6, ARPC2, ARPC3, ARPC5L, ARSB, ASB13, ASCL2, ASF1A, ASF1B, ASGR1, ASNS, ASNSD1, ATF3, ATF5, ATF6, ATF7IP, ATG12, ATG4A, ATM, ATOSB, ATOX1, ATP13A1, ATP1A3, ATP2A3, ATP2C1, ATP5IF1, ATP5MG, ATP5PB, ATP5PD, ATP5PO, ATP6V0B, ATP6V0E2, ATP6V1A, ATP6V1B1, ATP6V1C1, ATP6V1D, ATP6V1E1, ATP8B2, ATP8B4, ATXN7L1, AVPI1, AXIN1, AZIN1, B3GAT3, B4GALT4, B4GALT5, BAG3, BAIAP2L2, BAK1, BARD1, BARX2, BAX, BAZ2A, BAZ2B, BBS10, BBS4, BCAS1, BCAS2, BCCIP, BCL2, BCL2A1, BCL6, BCL7B, BCLAF1, BCR, BCS1L, BDKRB1, BECN1, BET1, BFAR, BHLHE40, BIK, BIN1, BIRC2, BIRC3, BLZF1, BMP1, BNC2, BNIP1, BNIP3, BNIP3L, BPGM, BPIFA1, BRD4, BRIX1, BRSK2, BSDC1, BST2, BTAF1, BTC, BTG1, BTG3, BTN3A1, BTN3A3, BUB3, BYSL, C1QB, C1QL1, C4BPA, C5, C5AR1, CA1, CA5B, CA8, CAB39, CACNA1A, CACNA1D, CACNA1E, CACNA1S, CACNA2D1, CACNA2D3, CACNB2, CACNB3, CACYBP, CADPS2, CALCOCO2, CALM1, CALR, CAMK2G, CAMK2N1, CAMLG, CANT1, CANX, CAPN2, CAPRIN2, CAPZA2, CARD14, CARS1, CARS2, CASK, CASP1, CASP3, CASP5, CASP7, CASZ1, CBFB, CBR3, CBR4, CBX3, CBX7, CBX8, CBY1, CCDC25, CCDC28A, CCDC33, CCDC59, CCDC81, CCDC90B, CCDC92, CCL24, CCL5, CCL7, CCL8, CCNB1IP1, CCNB2, CCND2, CCNF, CCNG2, CCPG1, CD2, CD209, CD226, CD248, CD300C, CD320, CD38, CD3D, CD3E, CD40, CD40LG, CD47, CD48, CD5, CD52, CD55, CD58, CD59, CD6, CD69, CD74, CD84, CD9, CD93, CDA, CDC14A, CDC25B, CDC42EP1, CDC42EP2, CDC7, CDCA4, CDCP1, CDH13, CDH2, CDK2, CDK5RAP1, CDK8, CDKAL1, CDKN2C, CDKN2D, CEACAM1, CEACAM21, CEBPA, CEBPD, CEBPG, CENPI, CENPM, CENPQ, CENPT, CENPU, CEP112, CEP131, CEP135, CEP43, CEP57, CEP63, CEP68, CEP83, CEPT1, CERK, CERS4, CETN2, CFB, CFHR2, CGRRF1, CHCHD7, CHD1L, CHD9, CHEK1, CHFR, CHIC2, CHMP1B, CHN1, CHODL, CHRNA5, CHST12, CHSY1, CHUK, CIAO1, CIB1, CIDEA, CIDEB, CIITA, CILK1, CINP, CKAP2, CKAP4, CKMT2, CKS1B, CKS2, CLASP2, CLCF1, CLCN1, CLCNKB, CLDND1, CLEC2D, CLEC4E, CLIC1, CLIC3, CLK4, CLNS1A, CLPTM1, CLTB, CMKLR2, CMPK1, CMTM6, CNBP, CNDP2, CNIH1, CNOT6, CNOT7, CNPY3, CNTN2, CNTNAP1, COASY, COG5, COL9A2, COL9A3, COLGALT1, COMMD10, COMMD3, COMMD8, COPS3, COPS4, COPS5, COPS7B, COPS8, COPZ1, COQ8A, COQ9, CORO2A, COX6C, COX7C, CPLX2, CPNE3, CR1, CRADD, CRBN, CREBBP, CREBZF, CRHR1, CRIP2, CRIPT, CRISP1, CRMP1, CROT, CRTAP, CRYL1, CRYZ, CRYZL1, CSE1L, CSGALNACT2, CSNK1G3, CSNK2A2, CST7, CSTB, CSTF3, CTDSP1, CTLA4, CTNNAL1, CTNNBIP1, CTPS1, CTPS2, CTRL, CTSD, CTSF, CTSK, CUL1, CUL4B, CUTC, CXCL10, CXCL14, CXCL6, CXCL8, CXCR3, CXCR6, CYB561, CYB5A, CYB5R1, CYB5R2, CYBB, CYBRD1, CYCS, CYP2R1, CYP4F12, CYTH1, DAAM1, DAPK2, DCAF6, DCAKD, DCBLD2, DCLRE1A, DCN, DCTN6, DCUN1D2, DCUN1D4, DDHD2, DDIT3, DDX18, DDX3X, DDX42, DDX46, DDX50, DDX60, DECR1, DEF8, DEFB126, DELE1, DENND1A, DENR, DFFB, DGAT1, DGKE, DGKG, DGKQ, DHDDS, DHRS11, DHRS12, DHRS3, DHRS7, DHRS9, DHX16, DHX58, DHX8, DIABLO, DIS3, DISC1, DLAT, DLEC1, DMAC2, DMPK, DMWD, DNAI4, DNAJA2, DNAJB2, DNAJB9, DNAJC11, DNAJC13, DNAJC24, DNAJC3, DNAJC8, DNAJC9, DNAL4, DNASE1L2, DNM3, DNMT3B, DNTT, DNTTIP2, DOCK9, DOK4, DONSON, DPEP2, DPF1, DPH5, DPM1, DPY19L4, DPYD, DR1, DRAP1, DRC9, DSE, DSTN, DTX3, DUS1L, DUSP11, DUSP12, DUSP14, DYM, DYNC2I1, DYNLL1, DYNLT3, DYRK4, DYSF, E2F6, EBAG9, ECHDC2, ECHS1, ECT2, EDC3, EEF1A1, EEF1E1, EEF2, EFCAB14, EFEMP2, EFHC2, EFHD1, EFNA3, EFNB2, EGF, EGR3, EHBP1, EIF1, EIF1AY, EIF2AK2, EIF2AK3, EIF2S2, EIF2S3, EIF3B, EIF3E, EIF3F, EIF3J, EIF3L, EIF3M, EIF4B, EIF4G1, EIF4G2, EIF4G3, ELAVL1, ELF2, ELMO1, ELOA, ELOB, ELOVL5, ELOVL6, ELP4, EMG1, EMP3, EMX1, ENAH, ENDOG, ENO2, ENPP4, ENSA, ENY2, EP400, EPB41L3, EPB41L5, EPB42, EPHA4, EPHB1, EPHB4, EPHB6, EPM2AIP1, EPOR, ERBB2, ERCC3, EREG, ERGIC3, ERI2, ERN1, ERO1A, ETFA, ETV6, ETV7, EVX1, EXOC7, EXOG, EXOSC1, EXPH5, EXTL2, FADD, FAM110D, FAM111A, FAM13A, FAM3A, FAM50A, FAM50B, FAM53B, FAM89B, FAM8A1, FANCE, FANCG, FANCI, FASLG, FASTKD1, FAU, FBXL18, FBXL8, FBXO11, FBXO31, FBXO5, FBXW10B, FBXW2, FCAR, FCER1A, FCGR2A, FCGRT, FCHO1, FEN1, FEZ2, FFAR2, FGF13, FGF9, FGGY, FHIT, FHOD1, FICD, FIG4, FIP1L1, FKBP3, FLAD1, FLOT1, FMNL1, FMO5, FNBP1, FNBP1L, FNBP4, FOCAD, FOS, FOSB, FOXC2, FOXD1, FOXM1, FOXN2, FPGT, FPR1, FPR2, FPR3, FRAT2, FSCN2, FSTL1, FTL, FTSJ1, FUT8, FXN, FXYD5, G0S2, G3BP2, G6PC3, GABARAPL1, GADD45A, GALE, GALNT11, GALNT3, GAMT, GAPDH, GARRE1, GAS6, GAS7, GAST, GATA3, GBP1, GBP2, GCA, GCH1, GCHFR, GCLM, GCN1, GEMIN8, GET1, GFI1, GGPS1, GINS3, GIPC1, GLG1, GLIPR1, GLO1, GLP1R, GLRA1, GLUD1, GLUL, GLYR1, GMDS, GMFB, GMNN, GMPR, GNA13, GNAI3, GNAO1, GNAQ, GNAZ, GNB5, GNG11, GNL2, GNLY, GNPAT, GNS, GOLGA1, GOLGA2, GOLGA7, GOLIM4, GOLPH3L, GOLT1B, GP1BA, GPATCH2, GPD1L, GPN1, GPN3, GPR132, GPR137B, GPR18, GPR183, GPR19, GPR27, GPR65, GPR68, GPR75, GPRC5B, GPX3, GPX4, GPX7, GRAMD1C, GRAMD2B, GRK6, GRM6, GRPEL1, GSDMD, GSR, GSTZ1, GTF2A2, GTF3C1, GTF3C5, GTPBP1, GTPBP8, GUCA1B, GYPA, GYPB, GZMA, GZMH, GZMK, H1-10, H2AZ1, H2BC11, H2BC3, H4C5, HAAO, HABP4, HACD3, HAL, HAPLN1, HAS1, HAT1, HCFC1R1, HCFC2, HEATR3, HEBP1, HEMK2, HERC2, HERC5, HEXB, HIGD1A, HINT1, HIVEP2, HLA-DMA, HLA-DMB, HLA-DPA1, HLA-DRA, HLA-F, HLTF, HMGCR, HMGCS2, HMGN2, HMGN4, HNRNPAB, HNRNPDL, HNRNPH1, HNRNPM, HOMER2, HOOK1, HOXA6, HOXB7, HOXC6, HPCAL4, HPRT1, HSBP1, HSD11B2, HSDL2, HSF1, HSP90AA1, HSPA14, HSPA4, HSPD1, HTR1B, HYI, HYOU1, ICA1, ICAM4, ICE2, ICOS, ID2, IDI1, IDS, IER3IP1, IFFO1, IFI16, IFI35, IFI44, IFI44L, IFIH1, IFIT5, IFITM1, IFITM3, IFNAR1, IFNG, IFNGR1, IFNW1, IFRD1, IFT52, IFT56, IFT57, IFT74, IFT88, IGBP1, IGF2BP3, IGFALS, IGFBP3, IKZF5, IL10, IL10RA, IL12B, IL12RB1, IL15, IL18, IL1R1, IL1R2, IL1RN, IL21R, IL23A, IL27RA, IL37, IL4R, IL7, IL7R, ILF2, IMPA2, IMPDH2, ING3, INPP4B, INPP5A, INSIG1, INSIG2, IPO7, IPPK, IQCB1, IRAG2, IRAK1, IRAK4, IRF2, IRF7, IRF9, IRS2, ISCA1, ISG20, ISG20L2, ITGA5, ITGA9, ITGAV, ITGB1, ITK, ITPA, ITPK1, ITPR3, ITPRID2, IVNS1ABP, JAKMIP2, JAM3, JMJD4, JMJD6, JOSD1, JUN, KARS1, KAT2B, KATNA1, KBTBD2, KCNA3, KCNK13, KCNMB1, KCTD15, KCTD2, KCTD20, KDM4A, KDM5A, KDM5D, KEAP1, KHNYN, KHSRP, KIAA0040, KIAA0232, KIAA0319, KIAA0319L, KIAA0753, KIF11, KIF2A, KIF4A, KIFAP3, KIFBP, KLF11, KLF3, KLF6, KLF9, KLHDC2, KLHL12, KLHL2, KLHL20, KLHL21, KLHL3, KLHL5, KLHL9, KLK1, KLK11, KLK8, KLRB1, KLRD1, KLRF1, KLRG1, KMT5A, KNTC1, KPNB1, KREMEN2, KRR1, KRT3, KRT33B, KRT4, KSR1, KTN1, KYNU, LAMP3, LAMTOR3, LAMTOR5, LANCL1, LAPTM4B, LAPTM5, LARGE1, LARP1, LARP7, LARS2, LASP1, LAX1, LCN1, LCP2, LDHA, LDHB, LDHC, LDOC1, LETMD1, LFNG, LGALS1, LGALS3BP, LGALS8, LHFPL2, LILRA1, LILRA2, LILRB1, LILRB4, LIMA1, LIME1, LIMK2, LIMS2, LIN37, LIN7A, LIN7B, LMBRD1, LMTK2, LNPEP, LONP1, LOXL2, LPAR2, LRIG1, LRP2BP, LRRC3, LRRC36, LRRC40, LRRC61, LRRFIP1, LSM1, LSM5, LSM7, LSS, LTBP1, LTBP4, LTN1, LUC7L, LXN, LY9, LY96, LYPLA1, LYRM4, LYST, LZTFL1, MACF1, MACO1, MACROH2A1, MACROH2A2, MAD1L1, MAD2L1, MAF, MAFB, MAG, MAGEA12, MAGEF1, MAN1B1, MAN1C1, MANBA, MANEA, MANSC1, MAP1LC3B, MAP2K1, MAP2K5, MAP3K4, MAP4K1, MAP4K2, MAP6D1, MAP7, MAPK13, MAPK14, MAPK6, MAPK7, MAPK8IP2, MAPK8IP3, MAPRE3, MARCO, MAX, MAZ, MBNL2, MBTPS1, MCC, MCM4, MCM6, MCM7, MCOLN1, MCTP2, MDFIC, MDH1, MECP2, MED20, MED9, MEF2D, MEFV, MEIS1, MEPCE, METAP1, METAP2, METTL4, METTL5, METTL8, METTL9, MFGE8, MFHAS1, MFSD1, MGAT4B, MGST3, MICAL1, MICALL1, MICB, MICU1, MICU2, MID1IP1, MINK1, MINPP1, MIS12, MKNK1, MKNK2, MKRN2, MLF2, MLLT11, MLLT3, MMD, MMP9, MMS19, MNAT1, MNDA, MOAP1, MOCS2, MOGS, MORC1, MORC2, MORF4L2, MPPE1, MPRIP, MPZ, MRAS, MRFAP1L1, MRPL12, MRPL3, MRPL33, MRPL34, MRPL40, MRPL44, MRPL46, MRPL48, MRPL58, MRPL9, MRPS14, MRPS22, MRPS31, MRPS33, MRS2, MS4A4A, MSRB2, MT1F, MT1X, MT3, MTAP, MTARC1, MTERF1, MTERF3, MTFR1, MTHFD2L, MTIF2, MTMR1, MTMR10, MTMR14, MTO1, MTRF1, MTSS1, MTX2, MUC1, MUS81, MUTYH, MVB12B, MX1, MXD1, MXRA7, MYCBP2, MYH6, MYL6, MYNN, MYO5C, MYO7A, MYO9B, MYOF, N4BP2L1, N4BP3, NAA10, NAA16, NAALADL1, NABP1, NACA, NAE1, NAGA, NAMPT, NAP1L1, NAP1L3, NAP1L4, NARS2, NASP, NCALD, NCAN, NCAPG2, NCBP2, NCK1, NCOA3, NCOA4, NDFIP1, NDRG2, NDUFA5, NDUFA9, NDUFB2, NDUFB3, NDUFB5, NDUFC1, NDUFS3, NDUFS4, NECAB2, NECTIN3, NEDD9, NEK1, NEK4, NEMP1, NENF, NEO1, NF1, NFATC3, NFATC4, NFIB, NFIC, NFIL3, NFU1, NGRN, NHLRC2, NIN, NIPSNAP1, NISCH, NIT2, NKG7, NKTR, NKX2-1, NKX2-5, NLRX1, NMD3, NME3, NME8, NOAZFP, NOC3L, NOCT, NOD1, NOD2, NOL8, NOP10, NPC2, NPDC1, NPEPL1, NPL, NPRL2, NR1D2, NR2C1, NR2C2, NR4A1, NR4A2, NR4A3, NRDC, NSA2, NSMAF, NSMCE4A, NSUN6, NSUN7, NT5DC3, NUAK1, NUBP2, NUCB1, NUDT2, NUDT21, NUDT3, NUMA1, NUP214, NUP37, NUP85, NUP93, NUSAP1, NVL, NXPE3, NYX, OAS1, OAS2, OAS3, OASL, OAT, OBP2A, OGDHL, OGFR, OGFRL1, OLFML2B, OLR1, OPTN, OR11A1, ORAI3, ORC3, ORC4, ORC5, ORC6, OS9, OSBP2, OSBPL3, OSBPL7, OSBPL8, OSBPL9, OSGEPL1, OSGIN2, OSTF1, OSTM1, OTOF, OXA1L, OXCT1, OXSR1, P2RX1, P2RX7, P2RY10, P2RY14, P2RY2, P3H1, P3H2, P3H4, P4HTM, PABPC1, PACS2, PACSIN2, PACSIN3, PADI4, PAEP, PAFAH2, PAK1IP1, PAK4, PALLD, PALS1, PANK2, PAQR3, PAQR5, PARD6A, PARL, PARP12, PARP16, PARP2, PARP3, PARP8, PATJ, PAWR, PAX7, PBX3, PCDHB11, PCGF1, PCK1, PCMT1, PCMTD2, PCNA, PCNP, PCNT, PCNX1, PCSK7, PDCD10, PDCD2, PDCD6IP, PDE4D, PDE4DIP, PDE5A, PDGFD, PDK3, PDLIM7, PDS5A, PDSS2, PDXK, PDZD8, PDZK1IP1, PECAM1, PECR, PEX16, PEX2, PFDN1, PFDN5, PFKFB3, PFKFB4, PFN2, PGAP1, PGAP3, PGAP6, PGK1, PGLS, PGLYRP4, PGM1, PGM3, PHF11, PHF14, PHF20L1, PHGDH, PHKG2, PHLDB1, PHLPP1, PHLPP2, PHYH, PIAS2, PIAS3, PICALM, PIEZO1, PIEZO2, PIGA, PIGB, PIGC, PIGF, PIGG, PIGK, PIGP, PIK3IP1, PINK1, PITPNC1, PITPNM1, PJA1, PJA2, PKIA, PKP2, PLA2G12A, PLA2G4A, PLA2G4C, PLA2G7, PLAAT4, PLAC1, PLAGL1, PLCB2, PLCD1, PLCG2, PLCH1, PLCL1, PLEC, PLEKHA1, PLEKHB1, PLEKHB2, PLEKHF2, PLK2, PLK4, PLPBP, PLPP3, PLSCR1, PLSCR4, PLXNA2, PLXNA3, PML, PMM1, PMM2, PNMA1, PNN, PNPO, POFUT2, POLA1, POLA2, POLE, POLE3, POLR1F, POLR2C, POLR2D, POLR2G, POLR2H, POLR2J, POLR3F, POLRMT, PON2, POP5, PORCN, POT1, PPA1, PPA2, PPARA, PPBP, PPFIA1, PPFIBP1, PPID, PPIG, PPM1F, PPME1, PPP1CA, PPP1CB, PPP1R11, PPP1R13B, PPP1R15A, PPP1R2, PPP1R3A, PPP1R8, PPP2CA, PPP2R3C, PPP2R5A, PPP2R5D, PPP3CC, PPP4R1, PPP4R3A, PPP6R3, PPWD1, PRC1, PRDM1, PRDM10, PRDM2, PRDX1, PRDX4, PREB, PRIM1, PRIM2, PRKAB2, PRKAG2, PRKAR2B, PRKCH, PRKD2, PRKG1, PRMT3, PRMT7, PRMT8, PRNP, PROC, PRORP, PRPF19, PRPF38B, PRPSAP1, PRPSAP2, PRR11, PRR7, PRRG4, PRSS23, PSD4, PSEN2, PSENEN, PSG6, PSIP1, PSMA2, PSMA7, PSMB10, PSMB2, PSMB3, PSMB8, PSMB9, PSMC2, PSMC6, PSMD10, PSMD3, PSMD6, PSMD9, PSME1, PSME3, PSMG1, PSORS1C1, PSRC1, PSTPIP1, PSTPIP2, PTCD2, PTCD3, PTDSS2, PTGDR, PTGER2, PTGS2, PTH1R, PTK2, PTOV1, PTPN12, PTPN13, PTPN2, PTPN22, PTPN4, PTPN7, PTPRS, PTPRU, PTS, PTTG1IP, PUM3, PURA, PUS7L, PWP1, PXMP2, PYHIN1, QPCT, QTMAN, QTRT2, RAB11A, RAB11FIP2, RAB11FIP5, RAB20, RAB23, RAB27A, RAB33A, RAB36, RAB40C, RAB6B, RAB7A, RAB8A, RABEP1, RACGAP1, RAD50, RAD51B, RAD52, RAF1, RALA, RALGAPA1, RALGDS, RAP1B, RAP2A, RAPGEF1, RARS2, RASSF1, RASSF2, RASSF7, RB1CC1, RBBP8, RBBP9, RBCK1, RBM15B, RBM17, RBM19, RBM22, RBX1, RCBTB2, RCC1L, RCOR3, REC8, REEP5, RERE, RET, RETREG1, REV1, REXO2, RFC4, RFC5, RFNG, RFX2, RFX7, RGL2, RGS1, RGS14, RHBDF2, RHOB, RHOBTB1, RHOBTB3, RHOQ, RHOT2, RIDA, RIGI, RIMS3, RIN3, RIOK2, RIOK3, RIPOR1, RIT2, RLN2, RMND1, RMND5A, RNASE6, RNASEH2A, RNF11, RNF114, RNF125, RNF130, RNF170, RNF216, RNF24, RNF25, RNF6, RNF7, RNMT, RNPEPL1, RNPS1, ROBO1, ROBO3, ROCK2, ROM1, RORA, RPA3, RPAP1, RPE, RPGR, RPGRIP1, RPL10A, RPL11, RPL12, RPL15, RPL19, RPL22, RPL27, RPL27A, RPL30, RPL31, RPL32, RPL34, RPL35A, RPL36, RPL36AL, RPL41, RPL8, RPL9, RPLP0, RPRD2, RPS11, RPS14, RPS15, RPS15A, RPS24, RPS25, RPS27L, RPS29, RPS3, RPS4X, RPS4Y1, RPS5, RPS6, RPS6KA2, RPS6KA4, RPS9, RPUSD2, RRAGB, RRAGD, RRM1, RRP15, RRP1B, RSAD1, RSAD2, RSBN1, RSRC2, RTN3, RTN4, RTP4, RUNDC3A, RUNX2, RWDD1, RXRG, RXYLT1, RYK, S100A10, S100A11, S100A4, S100A8, S100P, S1PR4, S1PR5, SAC3D1, SACS, SAMD4A, SAMHD1, SAMSN1, SAP30BP, SAR1B, SARAF, SARM1, SAV1, SAXO6, SCAF11, SCARF1, SCFD1, SCN1A, SCN3A, SCO2, SCRG1, SCRN1, SDAD1, SDC1, SDCBP, SDF2, SDF2L1, SDHA, SDK2, SEC22A, SEC61A2, SECTM1, SEL1L3, SELE, SELENBP1, SELL, SEMA3C, SEMA4C, SEMA4F, SERINC1, SERINC5, SERPINB2, SERPINF1, SERPING1, SERPINI2, SERTAD2, SESN1, SETD2, SETD3, SETD6, SETDB1, SF3B1, SFI1, SFMBT1, SGCE, SGK1, SGSH, SGSM2, SH2D1A, SH2D3A, SH3BGRL3, SH3PXD2A, SHLD2, SHTN1, SIDT1, SIGLEC1, SIGMAR1, SIK2, SIL1, SIRPA, SIRT1, SIRT4, SKAP1, SKAP2, SKIC3, SKIL, SKP1, SKP2, SLAMF1, SLAMF8, SLBP, SLC11A1, SLC12A9, SLC16A5, SLC22A4, SLC25A12, SLC25A15, SLC25A22, SLC25A28, SLC25A36, SLC25A37, SLC25A40, SLC27A3, SLC29A2, SLC29A3, SLC2A1, SLC30A1, SLC30A5, SLC30A9, SLC31A2, SLC35A1, SLC35A5, SLC35D2, SLC35E3, SLC36A1, SLC37A1, SLC38A6, SLC39A7, SLC39A8, SLC44A1, SLC49A3, SLC4A1, SLC4A7, SLC66A2, SLC6A12, SLC6A13, SLC75A1, SLC7A6, SLC9A1, SLC9D1, SLCO4C1, SLFN12, SLTM, SMAD7, SMARCD1, SMC1A, SMC4, SMC6, SMPDL3A, SMYD3, SNAI2, SNCA, SNCAIP, SNCB, SND1, SNRPD2, SNRPF, SNTB1, SNTB2, SNX16, SNX24, SNX3, SNX4, SNX5, SOBP, SOCS1, SOCS2, SOCS3, SOD1, SORBS3, SORT1, SOX12, SOX13, SOX4, SP100, SP110, SP140, SPAG4, SPAG7, SPATA6, SPATS2L, SPDL1, SPHK1, SPICE1, SPRY1, SPRY2, SPRY4, SPTLC1, SQOR, SQSTM1, SRBD1, SRC, SREBF2, SREK1, SRR, SRSF5, SRSF6, SRSF7, SRSF8, SS18L2, SSH1, SSPN, SSR2, SSX1, SSX2IP, ST3GAL2, ST3GAL4, ST3GAL6, ST8SIA1, STAG2, STAM, STAMBPL1, STARD13, STARD5, STAT1, STAT2, STAT4, STAT5A, STAT5B, STAT6, STATH, STAU2, STEAP4, STK16, STK17A, STK17B, STK39, STMN1, STN1, STOML1, STS, STUB1, STX10, STX16, STX2, STX3, STX5, STXBP2, STXBP3, SUB1, SUCLA2, SULT1B1, SUN1, SUOX, SUPT16H, SUV39H1, SV2A, SVIL, SYF2, SYNCRIP, SYNGR1, SYPL1, SYTL2, TACC1, TACC2, TACC3, TAF4, TAF5, TAF5L, TAGLN, TAPBP, TAPBPL, TAPT1, TARBP1, TASP1, TAX1BP1, TBC1D15, TBC1D19, TBC1D2B, TBC1D31, TBC1D4, TBCB, TBCD, TBCE, TBL1XR1, TBPL1, TCEA1, TCEAL1, TCEAL4, TCFL5, TCN2, TDRD1, TDRD3, TDRD7, TEAD1, TECR, TEK, TES, TESC, TESMIN, TEX11, TEX15, TEX2, TEX261, TEX264, TFAM, TFDP1, TFIP11, TFRC, TGDS, TGFA, TGM3, THADA, THAP1, THAP10, THAP12, THAP3, THAP9, THBS1, THOC1, THOP1, THUMPD2, TIMM10, TIMM44, TIMM8A, TIMM9, TIMP1, TINF2, TIPIN, TJP3, TLE2, TLK1, TLR3, TLR7, TM2D1, TM2D3, TM6SF1, TM7SF2, TMCO1, TMED10, TMED5, TMED9, TMEM106B, TMEM106C, TMEM115, TMEM126B, TMEM134, TMEM14A, TMEM14B, TMEM161A, TMEM168, TMEM208, TMEM209, TMEM38B, TMEM39A, TMEM40, TMEM43, TMEM50B, TMEM51, TMEM9B, TMF1, TMLHE, TMPRSS15, TMSB4Y, TMX2, TMX4, TNFAIP2, TNFAIP8, TNFRSF25, TNFSF4, TNIP3, TNK1, TNNT1, TNR, TNS1, TNS4, TOB1, TOGARAM1, TOM1, TOM1L1, TOMM20, TOP1, TOP2A, TOP2B, TOR1B, TP53I11, TPD52L1, TPD52L2, TPK1, TPPP3, TPR, TPST1, TPST2, TPT1, TPX2, TRADD, TRAF1, TRAF3IP2, TRAF5, TRAFD1, TRAK2, TRAM1, TRAM2, TRAPPC2, TRAT1, TRDMT1, TRDN, TREM1, TRIB1, TRIM2, TRIM21, TRIM22, TRIM32, TRIM33, TRIM37, TRIM38, TRIM46, TRIM5, TRIM52, TRIM8, TRIP13, TRMT11, TRMT13, TRMT5, TRMT61B, TRMU, TRPC1, TRPM6, TSEN34, TSG101, TSHZ2, TSPAN13, TSPAN2, TSPOAP1, TSPYL4, TSR1, TST, TTC13, TTC17, TTC19, TTC31, TTC33, TTR, TTYH1, TUBA1A, TUBA1C, TUBB4B, TUBGCP4, TUT4, TUT7, TXN, TXN2, TXNL4A, TXNRD1, TYMP, U2AF2, UBA52, UBAC1, UBAP2, UBE2A, UBE2D1, UBE2D3, UBE2E3, UBE2G2, UBE2L6, UBE3A, UBE3C, UBIAD1, UBL3, UBL4A, UBQLN4, UBTD1, UBXN8, UCHL3, UCHL5, UCKL1, UFC1, UFM1, UGCG, UGP2, ULK1, UNC50, UNG, UPB1, UPF1, UPF3A, UQCR11, UQCRC1, UQCRQ, URM1, USF2, USH2A, USP14, USP47, USP9Y, UTP11, UTY, UVRAG, VAMP1, VAMP2, VAMP5, VAPA, VAV3, VBP1, VCP, VDAC1, VEZT, VGF, VGLL4, VIL1, VILL, VIM, VLDLR, VNN2, VPS13A, VPS13C, VPS13D, VPS26A, VPS37B, VPS41, VPS4B, VPS50, VPS8, VRK1, WARS1, WASHC3, WASHC5, WASL, WBP11, WBP4, WDR12, WDR13, WDR47, WDR48, WDR59, WDR5B, WDR70, WDR73, WIPF2, WNT5A, WNT6, WRAP73, WRN, WSB2, WWP1, XAF1, XK, XPC, XRCC4, XRCC5, XYLT2, YAF2, YEATS4, YIPF1, YOD1, YPEL1, YPEL5, YRDC, YTHDC1, YTHDC2, YWHAZ, ZBED4, ZBTB5, ZC3H14, ZCCHC14, ZCCHC8, ZDHHC17, ZFAND1, ZFAND5, ZFP36, ZFP37, ZFY, ZFYVE21, ZMAT3, ZMPSTE24, ZMYM1, ZMYM6, ZMYND11, ZNF10, ZNF12, ZNF134, ZNF14, ZNF143, ZNF189, ZNF207, ZNF211, ZNF219, ZNF22, ZNF224, ZNF232, ZNF235, ZNF236, ZNF266, ZNF277, ZNF280A, ZNF281, ZNF324, ZNF335, ZNF337, ZNF33B, ZNF35, ZNF354A, ZNF385D, ZNF395, ZNF415, ZNF426, ZNF484, ZNF518A, ZNF529, ZNF549, ZNF589, ZNF614, ZNF669, ZNF692, ZNF696, ZNF7, ZNF83, ZNHIT3, ZRSR2, ZSCAN2, ZSCAN26, ZSCAN9, ZWILCH, ZXDC, ZYX, ZZZ3
